Paper: PMC9631240
Source: Rummagene, which extracts columns of genes from supplementary tables. Genes are given as human symbols even where the study used another organism, and not in the table's order.

Column: mmc4.xlsx-Sheet1-Unnamed_1
Caption: See also Figures S1–S3 and Tables S1 and **S2**  Table S2List of MiDAS sites in aphidicolin-treated BRCA2-proficient (+BRCA2+APH) H1299 human cells, related to Figure 1
Genes (219): AGAP1, ENOX1, KIF16B, SUMF1, SPAG16, TPK1, TRAPPC9, WDFY3, ZNF569, OR13C4, ACACA, ANKS1B, ELOVL7, CENPW, CSMD3, TENM3, CACNA2D1, SUCLG2, GUCY1A2, NKAIN3, PRSS37, JARID2, ABCA12, COL4A6, LRP1B, HS6ST3, FOXP2, PHACTR1, FGF12, ATP9B, FSTL5, HDAC9, MYRIP, FARS2, FGF14, RABGAP1L, NLGN1, STXBP4, TAFA2, ESRRG, PUDP, KDM4C, LAMA2, ENTREP2, ST6GALNAC3, BTBD9, TIAM1, HHAT, NR3C2, RIMS2, UBE3D, ADAMTS16, SH3KBP1, FHOD3, RARB, SH3GL2, NAALADL2, RAD51B, NALF1, DCDC1, PTPRK, PCSK1, STIM2, COL25A1, NPAS3, PCDH9, MAGI1, ASTN2, KCNMA1, PTPRG, ZDHHC15, LPP, TMTC2, IL1RAPL1, SHPRH, TENM2, SDCCAG8, ZBTB20, RALYL, LRMDA, PLCB1, GLCCI1, ADGRB3, VPS13B, CADM2, WDR70, HNRNPA3, CCDC178, TTC28, KCNH7, KCTD16, TBC1D5, KCNH8, MGMT, SLC25A13, GLRA2, GMDS, SYNE1, SGCZ, ATRNL1, MACROD2, TCF4, AKAP6, AK7, GALNT13, FOXP1, BACH1, ZFPM2, GALNT7, HS3ST5, CDC42SE2, CEP128, SOX6, RBMS3, NT5DC1, NBEA, HHIP, AUTS2, CTNND2, GPC5, LRRC7, FBXL7, MAPK10, IMMP2L, GPC6, PDE4D, DMXL1, INPP4B, NRG1, WDR7, SUGCT, SLITRK6, ARAP2, THSD7A, FANCC, TRHDE, EXOC4, FOXN3, C3orf49, SAMD12, LRBA, PPFIA2, ERBB4, KLHL29, WWOX, PSMA1, MMP16, ITFG1, CNTN1, ATXN1, CCSER1, DLG2, CPQ, RSRC1, SYT1, EIPR1, MDGA2, ADAM22, FTO, DOK6, PLCB4, RORA, PRKD1, CDKAL1, ADAMTS19, PTPRD, PARD3B, CRPPA, GRID2, GRM8, PRKN, TIAM2, STX17, PSME4, ELMO1, KCNMB2, CA5B, RTN1, MGAT4C, FGGY, DNER, TRPM3, WDPCP, CHRM2, NBAS, THSD4, ROBO2, KIF26B, SPIDR, PRKCE, MAD1L1, TAOK3, SLIT3, EML5, DPYD, SUPT3H, TMEM117, DIAPH2, CFAP299, CDK14, MAGI2, ERC2, NKAIN2, SLC25A21, GRIP1, DOCK4, ANK2, LIMS1, HDAC4, PARD3, MAML2, FRMD3, KATNAL2, ARB2A, CADPS2, PRKG1, GRM7, ULK4, PRR5L

Column: mmc3.xlsx-Sheet1-Unnamed_1
Caption: See also Figures S1–S3 and **Tables S1**  Table S1List of MiDAS sites in BRCA2-deficient (−BRCA2) H1299 human cells, related to Figure 1
Genes (99): TOLLIP, CDK6, ITPK1, TNPO2, ROBO2, WDR25, HIC1, ACTN4, SH2B3, COL18A1, MICAL3, LARP1, EIPR1, UAP1, IGF2R, GRK6, MAP2K7, TRIO, WNK1, MAD1L1, SNX14, KDM4B, AKT2, AGAP1, NOL4L, RASA3, NCOR2, DHRS7B, TAF4, KCTD15, CPLX1, CMIP, WDR74, BRD3, RTN4, ASAP1, COQ10B, DRD4, CTSB, PACS2, ERBIN, MLLT1, NRBP2, SBNO2, PFKP, ZNF467, QKI, PTPRD, DCBLD2, ACOT7, GNAS, LDLR, PIAS4, TRPM2, FOXK1, PRKAR1B, GCN1, ELL, RAI1, MTERF3, PTPRN2, PLCB4, TPO, SLC7A1, PNPLA7, USP34, CLASRP, GATAD2A, ZNF217, WDR4, SEPTIN9, SRXN1, SAFB, NIBAN2, ZNF787, LENG8, CTBP2, MYH9, NFIC, SLC12A7, CANX, DHX15, LATS2, LRBA, TAFA5, UPK3B, FGF18, IRS2, SMS, PCNX3, KIF26A, U2AF2, MAPK12, OPHN1, CFAP46, PSMB7, PRRC2B, TRA2B, REXO1
